Paper: PMC5706579
Gene lists read by software from the paper's tables and supplementary files (Rummagene). Names were converted to human gene symbols, whatever the organism studied; row order is not kept.

Column: JCMM-21-3288-s009.docx-1-Gene
Caption: A ASM cells compared the vehicle control (Figs 3A and B; raw data Table **S2**)  Appendix S1 Materials and methods. Table S1 Information of samples used in this study. Table S2 Tumstatin differentially regulates gene expression patterns in NA and A ASM cells  Click here for additional data file
Genes (19): ANG, CXCL12, CSF3, ANGPTL3, CEACAM1, CTNNB1, COL15A1, ANGPT2, CXCL10, FGF1, FGA, CDH1, ANGPT4, CHGA, ANGPT1, CDH5, COL4A3, FST, CTNND2

Column: JCMM-21-3288-s009.docx-1-Gene_1
Genes (19): MMP1, MDK, LAMB3, MMP13, KIT, IFNB1, PDGFRA, LYVE1, ITGA2, NCAM1, CXCL8, KDR, PDGFB, MMP9, MMP8, ICAM1, ITGB4, MMP10, CNMD

Column: JCMM-21-3288-s009.docx-1-Gene_2
Genes (19): TGFA, SERPINF1, SELE, PLG, TNF, SERPINB5, TIE1, SELP, PTN, PRL, VTN, PROK1, SELL, TNNI1, VCAM1, PF4, PROX1, THBS3, SEMA3F
